Paper: PMC5619727 (part 3 of 3)
Gene lists read by software from the paper's tables and supplementary files (Rummagene). Names were converted to human gene symbols, whatever the organism studied; row order is not kept.

Column: pone.0182455.s006.xlsx-PanT-UCSC_RefGene_Name
Genes (356): TMEM234 PI16 CHST11 LZTS1 IGSF9B CD81 TSPAN31 DENND3 FTL GALNT18 TSKU TBK1 SMAD3 BMI1 ESYT2 CENPF NAB2 TOR4A NOTCH3 CDK6 EPS15 PRKAR2A SNX10 VAC14 UBC INPP5B DISP2 MAP3K8 ABHD15 PIK3AP1 ERC2 NDUFAF6 RXFP4 UBALD1 FGF17 CCR1 STOX2 ZMIZ1 SERPINB1 WWP1 S1PR2 TMEM42 CD300A LIN28A BIN2 UBTF BAG3 MACF1 AKR1B1 ZNF296 MYO5C MGARP CAPN12 ZDHHC18 METAP1 ETS1 NKD1 SERPINB6 SPON1 MED14 CASR HLA-E TAF4 RAB18 RAPGEF1 PON1 STK24 GTF2A2 CHD7 KRT1 SLC9A1 PDIA6 FRMD4B TIMELESS BGLAP DUSP5 MROH6 CLEC3B MGAT4A TBC1D10A EFEMP2 IRF2BPL ZNF410 FBXL14 TMEM132C DPYD SLC35E4 SPICE1 ZC3H3 SPDYC FOXK1 GALNT14 PRRT1 DAPL1 STK38 TRMO HPCAL1 FANCA XKR6 CA6 ESPNL ADGRA2 HOXB3 HELZ2 CMYA5 MED9 GFOD1 EEIG1 CXXC5 VPS37B MEF2D APOLD1 ABLIM3 DPF3 SH2B3 EZH1 PER2 XPO6 WNT10B GSK3A DAB2IP CACUL1 AXIN2 C1orf21 SYTL1 ZNF853 NRBP2 R3HCC1L TNFAIP8 ATP8A2 PIK3CD RNPEP KCNK12 DNAAF5 AAK1 SLC22A23 ATP9A OSGEPL1 VOPP1 CLIP4 LPCAT1 NINJ2 CNR2 DDIT4 NFIX MAN1A1 PCOLCE HLA-DPA1 PHB1 MICAL2 OR4D11 CUL3 RNF157 PSME4 PCCB ZBED3 FCRLB DPP4 KCNQ1 ARHGAP45 TTC38 STAMBPL1 PHTF1 PELI2 ETV6 TARS3 ZNF184 ATP10D PRKCA HSH2D SCLY SERTAD2 NEURL1 RGCC BST2 MAML2 DDAH2 AMOTL1 EIF4B TLR5 CHMP7 CCDC186 POLR1A RPA2 RETREG1 B4GALT1 TWF2 SLC6A13 SLC7A7 PFDN1 USP22 ILDR2 ITPKB LY6G5C CHST3 SUSD1 SKI IGF2R ZNF783 OXNAD1 ZNF710 KLHL29 ZFP41 ZNF775 C3orf52 CPLX1 RAD54B GIMAP5 BRF1 PACS1 TLL2 RAB15 RASGRF2 MXRA8 NOSIP DIP2C DOCK10 MIEF1 MCF2L FGD5 RAB43 ITGAE SLFN12L AHRR ADGRG5 MAP2K3 MBOAT4 SGPP1 CD28 STK10 KCTD5 SGMS1 CALCOCO2 SMYD1 IGF1R MMP17 BTG2 ACRBP MAN1C1 GIMAP8 ICAM1 PLXND1 CBL CDYL SURF6 DCTN6 DIXDC1 NIPAL3 GRB10 CORO1C RIPOR2 CDC42EP4 KIF6 FGR TRRAP HSD11B1 PLEK COL5A2 GSAP CYRIA NABP2 CHPT1 TMEM102 TTC9 CILP2 LGALS3 EXOSC4 CCDC6 UBIAD1 IKBKB IGFBP5 HIVEP2 XYLT1 SYT11 SLC41A1 MAP3K5 AIFM2 SLC17A9 SOCS1 TFAP2E GPR157 DYM PRPSAP1 CHCT1 SYNDIG1 GALNT12 CPA2 PYGB ADORA2A RBM5 DUSP16 PTMS PASK RCAN3 CHRNA2 PIEZO1 ZBTB38 ZNF589 CCR7 GOLGA3 SP9 IMPACT ARID3A R3HCC1 CACHD1 LRRC26 NAGLU LRFN2 PDXK DBH NOTCH1 SERINC5 HDAC4 RASSF3 GRK5 BCAT1 FOXN2 S100B FLT3LG BIN3 CD101 KLF16 IL7R HMOX1 GNG8 UNKL CCDC57 TSPYL5 PDE2A ZSCAN25 SVIL ARHGAP31 KPTN MYO1D WBP1L BAK1 DLG5 ASH1L VWA3B PRICKLE2 CASP12 GPD1 PRSS33 TMEM245 NFE2L3 RIN1 CCDC160 IL27 ANGPT4 STK33 ATP8B1 PARD3 WNK1 MREG CREB3L1 PEBP4
